Source: Rummagene, which extracts columns of genes from supplementary tables. Genes are given as human symbols even where the study used another organism, and not in the table's order.

Genes (13): FH, SDHB, MAX, SDHD, EPAS1, MAML3, NF1, SDHA, TMEM127, SDHAF2, SDHC, MDH2, ATRX
Column: jcm-11-02591.nxml--Cluster
Caption: into three groups and summarized all clinically important data found in the literature in **Table 2**  Clinical data according to a mutation. Summarized data available in the literature. Non-specific (NS) [15,16,17,18,19,20,21,22,23,24,25,26,27,28,29,30,31]Pseudohypoxic clusterSDHDSDHAF2SDHCSDHBSDHAEGLN1/2/3HIF2AIDHMDH2Kinase receptor signalingFHNF1MAXTMEM127H-RASK-RASATRXWnt signaling clusterMAML3

Paper: PMC9103340
